Source: Rummagene, which extracts columns of genes from supplementary tables. Genes are given as human symbols even where the study used another organism, and not in the table's order.

Genes (456): MSRA, HLX, PANX1, TLR9, CXCR2, CX3CR1, PLAU, MT2A, ENTPD1, PSMB10, TRAF2, MIF, CCR4, SAMHD1, IL36RN, TXNIP, MAP2K4, LIMK2, TBK1, IRF3, ATG10, ADGRE5, HMGB1, BCL3, ATG13, CXCL1, C5, NFAT5, NAMPT, ACSL3, NRAS, NPC2, CXCL14, SIRPA, CTSA, HPGD, IL17RC, IRF7, HAMP, IFNAR1, NT5E, TAB1, TAB2, OS9, LAT2, RUNX3, SIGIRR, APP, NAE1, SOD2, GCA, STAT1, NCF2, IFNGR2, PLEKHA1, DDOST, GUCY1A1, IFI16, TRAF3, CD14, IFIH1, IGFBP7, KPNB1, MYC, IL4R, BCR, GAB2, BCL2, PLCG1, MAVS, RPS6KB1, GLB1, FBXO6, HLA-E, MAP2K7, NFATC4, IRF9, STAT6, IL17RB, AP1G1, CTSZ, AHR, IL13RA1, STRAP, IFI44, ISG15, ACSL4, PTGS2, ATG7, CXCL16, GSK3B, IL17D, TLR7, DHX58, ARRB2, IL7, STT3B, TRAM1, HLA-B, REL, PTPN6, IL12RB1, PDHB, MAF, IL18, PFKFB3, OAS1, IL31RA, SOCS3, FOXP3, RAB5C, IL13, ATP6V1B2, RSAD2, BCL2L1, STING1, RIPK2, IFIT1, IRF4, HSP90AB1, MAP2K2, FCGRT, FOXO1, MCL1, NLRP1, RBPJ, PRDM1, RBCK1, HLA-DOB, RELA, SUGT1, BNIP3, ATM, DNAJC10, EVL, FOS, DDIT3, TRIM6, PAK1, HERC5, VRK3, CCL20, JAK2, PIK3R4, PRCP, RNF31, RHOG, RACK1, CASP3, CD81, ATF2, CBLB, BST2, RPS6KA1, FYN, ACVR1, PRKCQ, DIABLO, ITPR3, CSF1, ATG3, THBS1, ULK2, STAT2, CARD11, RIGI, CXCR4, LANCL1, TCN2, ITGAX, LIF, IL10RA, MVP, THOP1, ATF4, CD79A, IL18R1, LAG3, TYK2, LTBR, CXCL3, SMAD3, MARCKS, IFI6, IFIT3, PRKCA, LAT, PIK3R3, MAFB, IL11RA, STAT4, HLA-DPA1, ATP6AP2, PARP1, TANK, CD276, ACSL1, CYSTM1, STAT5B, PELI2, MAPK1, VWF, GK, EIF3F, AIF1, CBL, HLA-DPB1, AKT1, IFIT2, KDM6B, SYK, SP100, RAB7A, FURIN, IL7R, RELB, PIK3CD, MTOR, NFKB2, IKBKE, MAP3K8, CD274, WIPI1, JUN, NLRC4, CEBPB, C1QBP, CGAS, CD59, MAPK13, AP1S2, CASP10, CUL1, LAMP3, LEF1, TOLLIP, RASGRP1, TAP1, GUCY1B1, TNFRSF10B, IL17RD, IL15, CD44, TNFRSF1A, MAPKAPK2, MAPK9, IKBKG, HLA-C, TAP2, CD68, IL12A, TXN, GPX7, TRIM5, CCL2, HLA-DQB1, NDUFS8, PTK2B, CRK, CXCL8, RB1CC1, MAP3K3, APEX1, TIFA, LDHB, RAB31, NFATC2, CD70, ALPK1, GBP2, CXCL2, AKT3, APOBEC3G, DDAH2, HSP90B1, TPP1, IRAK1, SMAD4, DTX3L, IFI27, CDH1, TRAF6, CCL21, ICAM3, TNFRSF9, CTSW, VEGFA, NLRC5, IL20, NOTCH1, GBA1, ICOSLG, PIK3CA, UBA52, MLKL, LTA4H, SOD1, MAP3K7, IRAK4, IFITM1, IFITM2, PLCG2, DDX5, MDFIC, NEO1, MAP2K3, IL6ST, LITAF, XBP1, YWHAQ, PARP9, CBFB, SLC2A3, LGALS3, IL17F, STAT5A, AKT2, ATG4A, NGLY1, IL24, ALOX5, CYP2E1, NOX1, HMOX1, IRF1, RNF135, PLAT, JUNB, PLAUR, AGT, ATF6, NFATC3, DNAJA2, CFLAR, IL6R, ALOX5AP, TCF7, MAPK14, ATP6V0D1, MAP1LC3A, JAK1, TIGIT, CD8B, PTGER2, PPIA, CHUK, IFNAR2, RAF1, TRIM21, ATG12, MAPK8, EGLN1, OAS3, RGMA, HLA-A, EPHX2, ERN1, GLA, IL32, PXN, IL1RAP, LRRK2, CDK4, TGFB1, TRIM56, ADAR, EIF2AK3, PTPN4, LAMP2, NEU1, LILRA6, TNF, MYD88, MX1, RNASEL, PLEK, HSP90AA1, TLN1, GATA3, IL20RA, CASP8, BECN1, LYN, PIK3C3, IKBKB, SMAD5, IL27RA, RIPK1, VAMP3, CTSL, PELI1, PSMB9, DERL1, CREBBP, TGFB2, ETS1, LCP1, IL17RA, NFE2L2, PSEN1, KRAS, IL11, IL10RB, TBX21, TGFBR2, PSMB8, LAMP1, C5AR1, SP1, IFITM3, RNF114, IL4, MAP3K1, CASP4, UBE2N, NFATC1, SEM1, TIMP2, HLA-DMA, PIK3CB, BCL6, TGFB3, ULK1, NFKB1, HLA-DMB, TRIM25, NOS2, SORT1, GNS, SSR1, CALM1, GBP4, TRIM33, SELENOS, STAT3, MAP3K5, SOCS1, PRKCSH, PSAP, HLA-DQA1, PRKCD, GADD45B, PTGER4, EIF2AK2, CCNC, MGAM, IL12RB2, SCARB2, IFI35, FAS, RPS6KA3, IFNLR1, CAP1, KLRK1, ACOX1, AP1M1
Column: 41467_2022_34432_MOESM3_ESM.xlsx-Figure_3-3A; 41467_2022_34432_MOESM3_ESM.xlsx-Figure_6-6B; 41467_2022_34432_MOESM3_ESM.xlsx-S_Figure_4-S4C; 41467_2022_34432_MOESM3_ESM.xlsx-S_Figure_8-S8B

Genes (455): SOD2, PSMB8, PIK3CD, TRAF3, GSK3B, MAPK9, CRK, CCL20, CUL1, STAT1, HPGD, ICOSLG, GADD45B, HLA-DMB, TAP1, CXCR2, MAPKAPK2, PDHB, MVP, PPIA, LDHB, AGT, IL6R, DIABLO, FYN, IFITM1, NGLY1, MAP2K3, ISG15, GNS, LCP1, TRIM21, PRCP, TGFB1, RBCK1, HMGB1, STING1, HMOX1, RIPK2, RAF1, IL27RA, BST2, BCL6, CASP8, HLA-DPB1, MSRA, IL20RA, MAP3K7, CXCL14, HLA-DMA, MLKL, CCNC, SOCS3, CD44, TANK, PLEKHA1, ATF2, ACSL1, ATF6, CFLAR, CCR4, ITGAX, C5AR1, IL12RB2, SIRPA, IFIT1, VRK3, PTGS2, CD81, MDFIC, CD59, STAT6, IKBKE, TIFA, MYD88, MYC, JUN, IL6ST, STAT4, BCL2, LYN, LILRA6, IKBKB, SP1, MAF, NFAT5, GATA3, PLCG1, RAB31, PSEN1, APOBEC3G, KPNB1, LGALS3, ATP6AP2, NFATC4, RPS6KA3, TLR7, HERC5, MAPK13, PIK3R4, TRIM25, NEU1, SMAD4, RHOG, LTBR, KLRK1, CARD11, IL17F, BCR, EPHX2, FCGRT, HSP90AA1, PLAT, IFI44, IRF3, TNFRSF1A, TRIM6, SOCS1, IL1RAP, LAT2, HLA-C, MIF, IL12A, C5, TAB2, CXCL16, TNF, ULK1, TGFBR2, TRIM56, ACOX1, PLCG2, CYSTM1, SAMHD1, PIK3C3, IFNGR2, LTA4H, IRAK1, STRAP, RIGI, TNFRSF10B, IRF7, PRKCA, NLRP1, PXN, MTOR, ALOX5, MX1, GK, FOXO1, GBP4, SEM1, IFIT3, TIMP2, CCL2, IFNAR1, MAP3K8, CXCL2, IRF9, ATG7, ATG4A, ITPR3, CTSL, PLAU, TRIM33, APEX1, HLX, RUNX3, IL20, AP1M1, IL10RA, SYK, DHX58, JUNB, GAB2, CD79A, HSP90AB1, CYP2E1, CBL, VWF, TXN, REL, DDAH2, TRAM1, SOD1, PTK2B, RNF114, IRAK4, CTSZ, UBE2N, BECN1, C1QBP, PANX1, TPP1, NFKB2, LRRK2, TCF7, RAB5C, OAS1, RSAD2, SCARB2, ATG3, LAMP3, GPX7, CD8B, IL32, UBA52, PTGER2, GBA1, BNIP3, IFI35, FURIN, FBXO6, GLB1, MAFB, CBFB, IL17D, CDH1, IL7, VEGFA, RNF31, CCL21, IL18R1, EIF3F, IL18, LANCL1, NPC2, STAT5A, CX3CR1, NFKB1, OS9, LAMP2, ALPK1, MT2A, ATG10, IL17RA, RACK1, HLA-DOB, CXCL3, KDM6B, CXCL1, JAK1, CD274, SSR1, MCL1, ADGRE5, PELI2, DNAJC10, TRAF6, EIF2AK3, CAP1, NCF2, LIF, NT5E, PSMB10, AHR, RELA, NLRC4, PIK3R3, DDX5, IL15, PRDM1, TCN2, TRAF2, CEBPB, TNFRSF9, LIMK2, ALOX5AP, NFE2L2, OAS3, TXNIP, MAVS, IFITM2, PSAP, IL17RD, HLA-B, LAT, HLA-A, IL24, TAP2, NFATC3, ENTPD1, ATM, PTPN4, CD68, PARP1, CASP3, AIF1, NDUFS8, CTSA, YWHAQ, RGMA, PIK3CB, MAPK1, SELENOS, RBPJ, ATF4, SP100, STAT5B, RIPK1, IL36RN, PLAUR, SMAD5, PIK3CA, NLRC5, CD14, SORT1, IGFBP7, CALM1, STT3B, NAMPT, LAG3, RNF135, ATG12, RAB7A, GCA, HLA-DPA1, NFATC1, BCL3, MGAM, IL7R, ATP6V0D1, CASP10, CDK4, LAMP1, RPS6KA1, DDOST, TGFB2, IL11RA, STAT2, NAE1, FOXP3, CTSW, ACSL4, SMAD3, RASGRP1, IRF4, PRKCD, PARP9, IFI6, PRKCSH, ACSL3, MARCKS, LEF1, EGLN1, RNASEL, IL17RC, ARRB2, PTPN6, IFI27, GLA, PELI1, IL12RB1, MAP2K2, MAP3K5, IFITM3, DERL1, NFATC2, MAPK8, AP1S2, DDIT3, IRF1, HLA-E, EVL, STAT3, GUCY1A1, RB1CC1, AP1G1, CBLB, MAP3K3, IFIH1, RPS6KB1, PAK1, MAP2K7, ATP6V1B2, DNAJA2, ATG13, IL4R, NOTCH1, IL31RA, MAPK14, JAK2, IL13, IL13RA1, IFI16, HLA-DQB1, CXCR4, CD276, TLR9, SLC2A3, ETS1, CSF1, NOS2, TRIM5, ACVR1, TYK2, ERN1, MAP3K1, IL4, VAMP3, CHUK, PFKFB3, MAP2K4, PRKCQ, KRAS, GBP2, PSMB9, BCL2L1, AKT2, TLN1, TGFB3, CXCL8, THOP1, NOX1, TBK1, DTX3L, NRAS, EIF2AK2, CGAS, IL17RB, ADAR, SUGT1, IFIT2, TBX21, WIPI1, NEO1, PLEK, LITAF, SIGIRR, IKBKG, AKT1, IFNAR2, CASP4, RELB, TIGIT, THBS1, APP, HLA-DQA1, TOLLIP, CREBBP, HSP90B1, IL10RB, IL11, FOS, GUCY1B1, ULK2, AKT3, CD70, HAMP, TAB1, MAP1LC3A, ICAM3, PTGER4, IFNLR1, FAS
Column: 41467_2022_34432_MOESM3_ESM.xlsx-Figure_4-4A

Genes (32): PANX1, PTGS2, IL32, PAK1, CASP4, NFKB2, IL31RA, CCR4, IL12A, IL17D, CXCL2, CXCL1, NLRC4, BCL2L1, IL6ST, CCL2, TXN, PXN, IL4R, RELA, CXCR4, LIF, CCL20, SUGT1, TXNIP, IL11, NFKB1, CXCL8, PTGER4, CRK, IL10RB, PTK2B
Column: 41467_2022_34432_MOESM3_ESM.xlsx-Figure_6-6A

Genes (22): PIK3R4, AP1G1, AP1S2, CTSL, NEU1, GBA1, PIK3CA, ATG4A, MAP1LC3A, ATG10, CTSA, ATG13, NPC2, ATP6V0D1, CTSW, PIK3C3, CTSZ, LITAF, SORT1, RB1CC1, LAMP1, ATG12
Column: 41467_2022_34432_MOESM3_ESM.xlsx-S_Figure_4-S4A

Genes (37): DDIT3, TNFRSF9, PSMB10, RELA, MAP3K1, PSMB9, CXCL2, CXCL1, MAP2K3, PTGS2, PSMB8, TRAF6, TAB1, CD70, RIGI, ATF2, REL, SEM1, MAPK13, FOS, PLAU, IKBKB, IRAK4, GADD45B, BCL2L1, IFI27, PLCG1, JUN, RAF1, MAPK8, TRAF2, RPS6KA3, NFKB2, MAPK1, JUNB, CXCL8, RELB
Column: 41467_2022_34432_MOESM3_ESM.xlsx-S_Figure_8-S8A

Paper: PMC9669043
